Paper: PMC6609602
Gene lists read by software from the paper's tables and supplementary files (Rummagene). Names were converted to human gene symbols, whatever the organism studied; row order is not kept.

Column: 41598_2019_46046_MOESM1_ESM.docx-2-Genes
Caption: through rapid autopsy program (RAP) as described in materials and methods section (Supplemental Table **S1**)  Supplemental Information
Genes (16): B4GALT4 B3GNT2 B4GALT2 B4GALT3 ST3GAL1 CHST5 CHST6 B3GNT7 CHST1 FUT8 ST3GAL4 ST3GAL3 CHST4 CHST2 ST3GAL2 B4GALT1
